Paper: PMC10121712 (part 29 of 38)
Source: Rummagene, which extracts columns of genes from supplementary tables. Genes are given as human symbols even where the study used another organism, and not in the table's order.

Column: 41467_2023_37437_MOESM16_ESM.xlsx-a_ADADvsCO_geneOverlaps-Astro_Mic_IN_Oligo_OPC
Caption: patterns of shared dysregulated genes across cell types (Supplementary Fig. 5 and Supplementary Datasets **13**)  Supplementary Dataset 13
Genes (12): BEAN1 CIRBP DHX57 DPH6 NUFIP2 PSMC1 PTOV1 SEM1 SLC7A6 SPDYE3 ZNF706 ZNF821

Column: 41467_2023_37437_MOESM16_ESM.xlsx-a_ADADvsCO_geneOverlaps-Astro_Mic_EN_Oligo_OPC
Caption: patterns of shared dysregulated genes across cell types (Supplementary Fig. 5 and Supplementary Datasets **13**)  Supplementary Dataset 13
Genes (10): AGO4 ATXN3 COQ4 ITPA NPEPL1 OSGEP PAAF1 RBM4 SECISBP2 SPDYE5

Column: 41467_2023_37437_MOESM16_ESM.xlsx-a_ADADvsCO_geneOverlaps-EN_IN_Oligo_OPC
Caption: patterns of shared dysregulated genes across cell types (Supplementary Fig. 5 and Supplementary Datasets **13**)  Supplementary Dataset 13
Genes (5): DST MAPK8IP2 PHF3 PIP5K1A TNRC6A

Column: 41467_2023_37437_MOESM16_ESM.xlsx-a_ADADvsCO_geneOverlaps-Astro_EN_Oligo_OPC
Caption: patterns of shared dysregulated genes across cell types (Supplementary Fig. 5 and Supplementary Datasets **13**)  Supplementary Dataset 13
Genes (26): ATG10 C10orf143 CCZ1B CFAP92 CWF19L1 DTWD2 ELP6 ICA1L JARID2 KLHDC10 LOC102724023 MORN4 PHF7 RAPGEFL1 RBKS RFLNA RHOT2 SAP130 SCART1 SPPL2B SULT1A1 SULT1A2 TMEM231 ZNF496 ZNF707 ZSCAN1

Column: 41467_2023_37437_MOESM16_ESM.xlsx-a_ADADvsCO_geneOverlaps-Astro_EN_IN_OPC
Caption: patterns of shared dysregulated genes across cell types (Supplementary Fig. 5 and Supplementary Datasets **13**)  Supplementary Dataset 13
Genes (7): BICRAL CKMT1B FLYWCH2 GOLGA8B GTF2IRD2B L2HGDH TRIP4

Column: 41467_2023_37437_MOESM16_ESM.xlsx-a_ADADvsCO_geneOverlaps-Astro_EN_IN_Oligo
Caption: patterns of shared dysregulated genes across cell types (Supplementary Fig. 5 and Supplementary Datasets **13**)  Supplementary Dataset 13
Genes (7): AMDHD2 FAM76A NIPSNAP2 NVL PEA15 RPS5 SHLD2

Column: 41467_2023_37437_MOESM16_ESM.xlsx-a_ADADvsCO_geneOverlaps-Astro_Mic_Oligo_OPC
Caption: patterns of shared dysregulated genes across cell types (Supplementary Fig. 5 and Supplementary Datasets **13**)  Supplementary Dataset 13
Genes (16): ADA2 DHFR HECTD1 HSP90AB1 LETMD1 LUC7L2 MARCHF2 PDS5B PPIL3 RANGAP1 RHBDL2 RNF111 RNF170 SPG7 VSIG10 ZNF554

Column: 41467_2023_37437_MOESM16_ESM.xlsx-a_ADADvsCO_geneOverlaps-Astro_Mic_IN_Oligo
Caption: patterns of shared dysregulated genes across cell types (Supplementary Fig. 5 and Supplementary Datasets **13**)  Supplementary Dataset 13
Genes (11): ABHD13 CDKL1 DNAJB1 HSPB1 INPP5A MIB1 PAPOLA RNPEP RPL27 STIP1 WHRN

Column: 41467_2023_37437_MOESM16_ESM.xlsx-a_ADADvsCO_geneOverlaps-Astro_Mic_EN_Oligo
Caption: patterns of shared dysregulated genes across cell types (Supplementary Fig. 5 and Supplementary Datasets **13**)  Supplementary Dataset 13
Genes (7): CDC42EP4 CDH23 EIF3G RPLP1 SUMF2 TM7SF3 ZNF609

Column: 41467_2023_37437_MOESM16_ESM.xlsx-a_ADADvsCO_geneOverlaps-EN_Oligo_OPC
Caption: patterns of shared dysregulated genes across cell types (Supplementary Fig. 5 and Supplementary Datasets **13**)  Supplementary Dataset 13
Genes (7): ANKRD12 EFHB FBXO16 LENG9 NPIPB4 PHACTR4 RFX8

Column: 41467_2023_37437_MOESM16_ESM.xlsx-a_ADADvsCO_geneOverlaps-EN_IN_OPC
Caption: patterns of shared dysregulated genes across cell types (Supplementary Fig. 5 and Supplementary Datasets **13**)  Supplementary Dataset 13
Genes (8): FUT9 GFAP GOLGA8A GRK4 PISD RBM6 TRIM9 ZFP14

Column: 41467_2023_37437_MOESM16_ESM.xlsx-a_ADADvsCO_geneOverlaps-EN_IN_Oligo
Caption: patterns of shared dysregulated genes across cell types (Supplementary Fig. 5 and Supplementary Datasets **13**)  Supplementary Dataset 13
Genes (22): AHNAK BRAF CBFA2T2 CENATAC CES4A CTDSP2 CXXC4 DPF1 EVA1C H4C3 ICA1 IQCK KLF15 LAMB1 PDZD4 PKD2 PNRC1 PRKN SYT12 TMC7 VEZT VMP1

Column: 41467_2023_37437_MOESM16_ESM.xlsx-a_ADADvsCO_geneOverlaps-Mic_Oligo_OPC
Caption: patterns of shared dysregulated genes across cell types (Supplementary Fig. 5 and Supplementary Datasets **13**)  Supplementary Dataset 13
Genes (12): BAZ2B BBX BLTP1 DUOX1 FBXL18 HNRNPU NIPBL PNISR SLC38A2 TBC1D5 USP47 VPS13C

Column: 41467_2023_37437_MOESM16_ESM.xlsx-a_ADADvsCO_geneOverlaps-Mic_IN_Oligo
Caption: patterns of shared dysregulated genes across cell types (Supplementary Fig. 5 and Supplementary Datasets **13**)  Supplementary Dataset 13
Genes (9): CRELD1 IQUB LCORL MSI2 PTMS PURB TPR XPO1 ZNF518B

Column: 41467_2023_37437_MOESM16_ESM.xlsx-a_ADADvsCO_geneOverlaps-Mic_EN_Oligo
Caption: patterns of shared dysregulated genes across cell types (Supplementary Fig. 5 and Supplementary Datasets **13**)  Supplementary Dataset 13
Genes (6): DEK GSTA4 LIN7C NACC2 RELA RPL13A

Column: 41467_2023_37437_MOESM16_ESM.xlsx-a_ADADvsCO_geneOverlaps-Astro_Oligo_OPC
Caption: patterns of shared dysregulated genes across cell types (Supplementary Fig. 5 and Supplementary Datasets **13**)  Supplementary Dataset 13
Genes (81): ABHD18 ABRAXAS1 ACP2 ARFGEF2 ARSD ASH2L ASTN2 ATP6V0E2 BBS4 CC2D2B CCDC191 CEP76 CFAP221 CFTR CHRNA6 CMTM5 COL5A2 CTSO D2HGDH DCAF15 DDHD2 DNAJC30 DOP1B DRC2 DSCC1 EFS EHMT2 ERI2 ESYT2 ETFBKMT FADS2 FBXL12 FLYWCH1 GLE1 GNPTAB GOLGA1 GPR173 HESX1 HMCES KHDC1 KIAA0319L LRRC37A3 MACROH2A2 MARCHF1 MPDZ MPPE1 MTCH2 NMRAL1 NUP43 PABPN1 PARP2 PDXDC1 PEX11B PEX11G PIGZ PNN POMZP3 PPP1R35 PTGES2 RAB6A RTCA SFXN4 SLC25A15 SLC9A9 SLC9B1 SNX21 SPDYE2 STAG3 STEEP1 TIAM2 TIMP3 UPF3B USO1 USP50 WDR88 ZMIZ2 ZNF365 ZNF396 ZNF682 ZNF814 ZSCAN5A

Column: 41467_2023_37437_MOESM16_ESM.xlsx-a_ADADvsCO_geneOverlaps-Astro_IN_OPC
Caption: patterns of shared dysregulated genes across cell types (Supplementary Fig. 5 and Supplementary Datasets **13**)  Supplementary Dataset 13
Genes (5): CCDC24 IFT38 NCAM2 PTPN13 RDH11

Column: 41467_2023_37437_MOESM16_ESM.xlsx-a_ADADvsCO_geneOverlaps-Astro_IN_Oligo
Caption: patterns of shared dysregulated genes across cell types (Supplementary Fig. 5 and Supplementary Datasets **13**)  Supplementary Dataset 13
Genes (17): DNM1L ETFA FAAP100 FAM81A LIMA1 NR2C1 PIGU PRKD1 PTGES3 RCOR3 RGMB RMND5A RNF125 RTF1 SNX4 TUBGCP5 WBP2NL

Column: 41467_2023_37437_MOESM16_ESM.xlsx-a_ADADvsCO_geneOverlaps-Astro_EN_OPC
Caption: patterns of shared dysregulated genes across cell types (Supplementary Fig. 5 and Supplementary Datasets **13**)  Supplementary Dataset 13
Genes (20): AGAP6 ANKFN1 COX7A2L DET1 GALNT11 GTF3C2 GUSB MCEE NBPF12 NOL9 OSBP PCYOX1L PDCD2L PIGB RINT1 SLC35D4 TMEM134 TXNDC15 UBIAD1 WDR93

Column: 41467_2023_37437_MOESM16_ESM.xlsx-a_ADADvsCO_geneOverlaps-Astro_EN_Oligo
Caption: patterns of shared dysregulated genes across cell types (Supplementary Fig. 5 and Supplementary Datasets **13**)  Supplementary Dataset 13
Genes (34): ACTR3B ANKRD13C ANLN ARL13B BAD CRYL1 DHRS1 FAAH FANCD2 FTCDNL1 GATAD2B GEMIN8 IRS2 JMJD1C KLHL27 LDLRAP1 LRRC61 MAMDC4 MDM4 NBPF11 PCBD2 POM121 PYCR3 RBMS2 REPS1 RMND5B RPS27 SIRT2 SLC27A6 SPATA7 TBC1D19 TTC12 ZFP64 ZNF90

Column: 41467_2023_37437_MOESM16_ESM.xlsx-a_ADADvsCO_geneOverlaps-Astro_EN_IN
Caption: patterns of shared dysregulated genes across cell types (Supplementary Fig. 5 and Supplementary Datasets **13**)  Supplementary Dataset 13
Genes (5): NPIPB11 PDPR RPRD2 TPPP ZNF140

Column: 41467_2023_37437_MOESM16_ESM.xlsx-a_ADADvsCO_geneOverlaps-Astro_Mic_OPC
Caption: patterns of shared dysregulated genes across cell types (Supplementary Fig. 5 and Supplementary Datasets **13**)  Supplementary Dataset 13
Genes (19): ACSM5 ALKBH2 ASMTL ATP6V1D CRLF1 DCPS GTF2IRD2 INTS10 MBNL2 MMP24 MT-ND4L PHKG1 SFXN2 SLC5A9 SUCLA2 TOM1L1 ZBTB48 ZNF7 ZNF77

Column: 41467_2023_37437_MOESM16_ESM.xlsx-a_ADADvsCO_geneOverlaps-Astro_Mic_Oligo
Caption: patterns of shared dysregulated genes across cell types (Supplementary Fig. 5 and Supplementary Datasets **13**)  Supplementary Dataset 13
Genes (70): ADGRE5 ADHFE1 AHSA1 AK3 ANAPC16 BAG2 BAG3 BANP C17orf67 CCDC117 CCM2 CCNB3 CEBPG CFAP161 CHORDC1 CHST15 CLDN9 DENND6A DNAJA4 DNAJB6 DYM EEF1D ENTPD1 FKBP4 FOXP4 FXR1 HSP90AA1 HSPH1 IQCH LRRC17 LSMEM1 LTC4S LVRN MRPS6 MYH7B NAALADL2 NAGLU NHLRC3 OARD1 P2RX4 PARN PLOD1 PLOD3 PLXNA1 PMPCB PNLDC1 POGZ PTS QRICH2 RNF34 RPL34 S100PBP SAMTOR SEMA4C SERPINF2 SLC49A4 SLC4A8 SLC7A11 SMIM19 SNX3 SPART SQSTM1 SRSF11 ST13 SUGT1 TCEAL9 TERF2IP THNSL1 TOB2 UTP23

Column: 41467_2023_37437_MOESM16_ESM.xlsx-a_ADADvsCO_geneOverlaps-Astro_Mic_EN
Caption: patterns of shared dysregulated genes across cell types (Supplementary Fig. 5 and Supplementary Datasets **13**)  Supplementary Dataset 13
Genes (7): ANXA4 FIRRM MCF2L2 MIF4GD NQO2 PGAM5 TATDN3

Column: 41467_2023_37437_MOESM16_ESM.xlsx-a_ADADvsCO_geneOverlaps-Oligo_OPC
Caption: patterns of shared dysregulated genes across cell types (Supplementary Fig. 5 and Supplementary Datasets **13**)  Supplementary Dataset 13
Genes (78): ABHD2 ACOT2 AQP11 ARHGEF7 CACNG7 CASP7 CCZ1 CEP170 CEP68 CEP97 CFAP251 CHTF18 CHUK COL9A2 COL9A3 CYRIB DENND2A E4F1 EFTUD2 ELOF1 ENTR1 EPHX4 EXOC7 F8 FAM32A FSTL4 GALNT10 HACD3 HLCS HNRNPA3 HOOK2 HTRA2 IFT22 JAKMIP2 KIAA1958 KLHL42 LGI4 LPCAT3 LRRC37A LTBR MASP2 MBNL1 METTL2A MMP17 MRRF NKX2-2 NLGN3 NLRP1 NRN1 P2RX6 PBLD PGAP2 PRB2 PRRT3 RASGEF1C RFX3 RPS6KL1 SEPTIN1 SLC25A25 SPATA21 SPINT2 TIGD7 TIMM17A TLCD3A TMPRSS9 TOR3A TPP1 VOPP1 XRN1 XYLT2 ZBTB21 ZBTB8A ZCCHC10 ZFAND5 ZFHX3 ZNF565 ZNF641 ZNF658

Column: 41467_2023_37437_MOESM16_ESM.xlsx-a_ADADvsCO_geneOverlaps-IN_OPC
Caption: patterns of shared dysregulated genes across cell types (Supplementary Fig. 5 and Supplementary Datasets **13**)  Supplementary Dataset 13
Genes (11): ANKS3 DNM3 ERCC3 KCNJ3 KIFC3 MROH1 P4HTM PCSK7 RSAD2 TVP23B VPS9D1

Column: 41467_2023_37437_MOESM16_ESM.xlsx-a_ADADvsCO_geneOverlaps-IN_Oligo
Caption: patterns of shared dysregulated genes across cell types (Supplementary Fig. 5 and Supplementary Datasets **13**)  Supplementary Dataset 13
Genes (65): AGAP3 AMER2 ARGLU1 ARHGAP5 ARPP19 ATF6 ATP11C B3GALT2 BMI1 BMPR2 BNIP3L BUD31 C1orf21 CCP110 CELSR2 CGGBP1 CHD3 CLEC2L CTDSP1 CTR9 CYFIP2 EGFR EXD3 FAM43A FOCAD FXR2 GPATCH8 GRAMD1C GRIA4 H2AC6 HERC1 HS3ST5 IFIT5 LBR LIFR LRCH3 LRRC7 LZTS3 MAP1S MAZ MCL1 MGAT1 MRFAP1L1 PDGFD PEG10 POLN PPP1R15B PPP1R9B PRIM2 PSIP1 RFT1 RNF6 RPL18 RPL27A SEPTIN3 TANGO6 TENM4 TIAL1 UBA52 UBL3 USP40 WWP1 ZBTB33 ZNF135 ZNF483

Column: 41467_2023_37437_MOESM16_ESM.xlsx-a_ADADvsCO_geneOverlaps-EN_OPC
Caption: patterns of shared dysregulated genes across cell types (Supplementary Fig. 5 and Supplementary Datasets **13**)  Supplementary Dataset 13
Genes (27): ACBD3 ADAT2 ADGRE3 ALG8 C2orf72 CDC123 CDC25B CES2 CRTAP DGKQ DHX33 FAM234A FANCA LETM2 MYO5C NFS1 PINX1 PLPP7 QRICH1 QTRT2 SAP30BP SCARF1 SPRY4 TEDC1 TRMT61B USP4 WTIP

Column: 41467_2023_37437_MOESM16_ESM.xlsx-a_ADADvsCO_geneOverlaps-EN_Oligo
Caption: patterns of shared dysregulated genes across cell types (Supplementary Fig. 5 and Supplementary Datasets **13**)  Supplementary Dataset 13
Genes (78): ABHD11 ACYP2 ANKRD49 ARID5A ARK2C BCL2L13 BORCS5 CABCOCO1 CACNB2 CD44 CDH20 CDK5RAP1 CDKN2AIP CIP2A COMMD1 DAXX DCLK2 DMAC2L EDA EFR3B EIF4G3 FGF2 FUT2 H2AZ2 HMG20B HMGA1 HRH3 IDNK LARP1B LARP4B LUZP2 MAFK MESP1 MROH8 MXD4 MYL11 NIPAL2 NME5 NOXA1 PALM2AKAP2 PAM PLIN3 PPFIBP2 PRDM16 PREP PRKX PRR22 PSEN1 PYGO1 RGS9 RHCE RNF152 RPL13 RPS13 RPS19 SCAI SCFD2 SH3D19 SIL1 SLC6A9 SMTN SOWAHA SSBP2 STAT4 SUMF1 SUSD5 TECPR2 TMEM120A TOB1 TSSK3 TTC8 UNC5C UNC79 VPS35L VPS37D WFIKKN1 WWP2 ZNF721

Column: 41467_2023_37437_MOESM16_ESM.xlsx-a_ADADvsCO_geneOverlaps-EN_IN
Caption: patterns of shared dysregulated genes across cell types (Supplementary Fig. 5 and Supplementary Datasets **13**)  Supplementary Dataset 13
Genes (29): ADAMTS2 AHI1 B3GAT2 BCAS3 CATSPER2 CCPG1 CDC14B DCLK1 DHDDS GALNT17 GPRIN1 HCN4 HDAC8 HPCAL4 PDE10A PLXNC1 PSD2 RAB6B RAD54L2 SHC3 SLC13A3 SLC25A37 SYT11 TIMM23B TLCD3B TMCC1 UBQLN4 ZNF215 ZNF562

Column: 41467_2023_37437_MOESM16_ESM.xlsx-a_ADADvsCO_geneOverlaps-Mic_OPC
Caption: patterns of shared dysregulated genes across cell types (Supplementary Fig. 5 and Supplementary Datasets **13**)  Supplementary Dataset 13
Genes (15): AKR1A1 ALCAM ATP8B1 C16orf86 COQ5 CYP3A5 FAM168A FUS GGT7 MLXIP MRPL27 MXI1 NT5C PGCKA1 POLR1C

Column: 41467_2023_37437_MOESM16_ESM.xlsx-a_ADADvsCO_geneOverlaps-Mic_Oligo
Caption: patterns of shared dysregulated genes across cell types (Supplementary Fig. 5 and Supplementary Datasets **13**)  Supplementary Dataset 13
Genes (220): ACP6 ADCY10 AEBP1 ANKDD1B ANKMY2 ANKRD17 ANP32A AOAH ARID3A ATG12 ATP5ME ATPSCKMT AUP1 BANF1 BBS9 BRPF3 C12orf76 C13orf46 C2orf69 C8orf88 CACYBP CALCOCO1 CALCOCO2 CALM2 CCDC126 CCDC13 CCDC30 CCDC59 CCDC62 CCT3 CCT5 CCT8 CD99L2 CDK2AP2 CEL CKS2 CLASP1 CLDN12 CLK1 CMYA5 COL21A1 CORIN CROCC CRYZ CYP27A1 DEDD2 DMTF1 EFCAB7 EIF4G2 ELF1 EXOC8 FAM20C FBXO30 FEM1B FHDC1 FLNA FOXN3 FRMD3 GAD1 GALNT1 GCNA GKAP1 GNG5 GNGT1 GOLGA3 GRID2IP H4C5 H4C8 HNRNPA2B1 HSD17B1 HSPA1B HSPA4 INO80D INSYN2B IRS1 ITPRID2 KCNIP2 KLHDC1 KLHL17 KLHL9 KLRD1 LEMD3 LEPR LGALS1 LPL LRMDA LRRC69 LRTM3 MAGI3 MAN2B1 MAP3K4 MAP4K3 MAPRE3 METTL21A METTL4 MFAP3L MITD1 MOB2 MOCS2 MPHOSPH8 MROH6 MRPS5 MTCL2 MTPN MTSS1 MYH11 MYOM1 MYRFL NAA16 NAA50 NBDY NCOA7 NDUFA3 NDUFAF6 NDUFB2 NEK1 NFATC1 NFYA NIBAN2 NLK NLRX1 NOL7 NUDT17 ORC6 OSBPL8 OTUD6B OXSR1 P2RX7 P4HA2 PCBD1 PCED1A PCF11 PCMTD2 PDE4DIP PHF10 PIK3CA PKDCC PLEKHA6 PLGLB1 PNPLA6 PNRC2 PPID PRDX6 PRKCQ PRP4K PSME1 PTAR1 QPRT RAB3IP RALGAPA2 RANBP6 RCN3 RHBDF2 RPS6KA1 RSRC2 RXRA SAFB2 SAMD1 SASH1 SCAF11 SH3BGRL3 SHOC2 SIRT7 SKA2 SKIC3 SLC22A14 SLC25A45 SLC25A53 SLC38A9 SMURF1 SNRNP48 SNX16 SOCS4 SPECC1L SPEF2 SPR SRD5A3 STPG4 STXBP5 TARDBP TARS3 TBC1D9 TCEAL1 TCP1 TDRD6 TIAM1 TLN1 TMED5 TMEM117 TMEM81 TOPORS TRA2B TRPM7 TTC3 TTC33 TUT7 UBA1 UBE2D1 ULK2 UMAD1 USF3 USP21 USPL1 VAMP3 VEZF1 VSIR WDR64 WWTR1 XYLT1 ZBTB1 ZBTB40 ZC3H11B ZFAT ZFC3H1 ZNF362 ZNF471 ZNF608 ZNF776 ZNF800 ZRANB1

Column: 41467_2023_37437_MOESM16_ESM.xlsx-a_ADADvsCO_geneOverlaps-Mic_EN
Caption: patterns of shared dysregulated genes across cell types (Supplementary Fig. 5 and Supplementary Datasets **13**)  Supplementary Dataset 13
Genes (11): ANKH ARAP3 CDK18 CXCL13 DAP3 PPARA SLC17A9 SLC35G2 SRGAP2B TVP23A ZC3H12D

Column: 41467_2023_37437_MOESM16_ESM.xlsx-a_ADADvsCO_geneOverlaps-Astro_OPC
Caption: patterns of shared dysregulated genes across cell types (Supplementary Fig. 5 and Supplementary Datasets **13**)  Supplementary Dataset 13
Genes (173): ACOX1 ACSM3 AGBL4 AKAP17A AKAP8 ALG11 ANGEL1 ANK2 ANKRD54 AP4M1 ARAF ARAP2 ATAD5 ATF6B B3GALNT2 BCLAF3 BRAP BUD13 C1orf56 CCAR2 CCDC106 CCNJ CDC37 CEACAM1 CEND1 CNBD2 COPS3 COX15 CYP3A43 DENND10 DENND4C DGCR8 DNAJA3 DND1 DPH1 DPH7 EDC3 EIF2AK1 EIF2B4 EIF4B EMD FAM184B FBXO4 FER1L5 FGFR3 FILIP1L FKBP9 GAB1 GART GBA2 GCAT GHRL GLMN GPR107 GPR155 GSS HDAC6 HDAC9 HDHD5 HEATR3 HECTD3 HELQ HSF4 ING4 INSYN2A KDM5D KIF7 KLHL23 LDHD LRR1 LRRC37A2 MAK MANEAL MAP3K12 MARCHF9 MCCC2 MCM3AP MDC1 MEAK7 MECR METAP1D MFN2 MRI1 MRNIP MRPL32 MRPL45 MRPS25 MTA1 MTFR1L MTMR1 NDEL1 NDUFA5 NDUFS3 NFKBIL1 NRG4 NT5C3A NUDT5 NUP42 NUP54 ORMDL1 OS9 OVOL2 PFDN1 PIGG PIH1D1 PILRB PPIL2 PPP1R13B PSMA3 PSMA5 PSMD5 RABL2B RDH13 RIC3 RNF112 RNF212B RNF214 RNPS1 RPL7L1 RXYLT1 SAMD10 SEC11A SGF29 SIDT2 SKIDA1 SLC25A33 SLC30A5 SLC9A3 SLC9A5 SMARCD2 SPACA9 SPG21 SPSB3 STK32C STT3A SUPT6H SUPV3L1 TAF5 TCF7 TFRC TMEM138 TMEM175 TMEM266 TMEM67 TMEM94 TMEM9B TMUB2 TOGARAM2 TOP3A TRAPPC13 TRIB2 TRIM62 TRMT10B TRMU TRNT1 TSC2 TTLL6 UBA7 UBE2Q2 UBN1 UBP1 USF1 VDAC3 VPS52 WDR90 XRCC6 ZNF211 ZNF213 ZNF426 ZNF487 ZNF540 ZNF749 ZZEF1

Column: 41467_2023_37437_MOESM16_ESM.xlsx-a_ADADvsCO_geneOverlaps-Astro_Oligo
Caption: patterns of shared dysregulated genes across cell types (Supplementary Fig. 5 and Supplementary Datasets **13**)  Supplementary Dataset 13
Genes (304): AAGAB ABCA8 ABHD1 ABHD14B ACCS ADAMTS12 AJM1 AMY2B AMZ2 ANKRD13A APEH APH1B ARL9 ARMC1 ARMCX4 ATAD3C ATG13 ATP5F1E BAIAP3 BOK C11orf65 C16orf95 C16orf96 C19orf18 C22orf23 C2orf92 C9orf153 CA2 CADM4 CALM1 CAMK2D CAMK2N1 CAPN1 CARF CASS4 CCDC102B CCDC192 CCDC3 CCDC47 CCDC6 CCNYL1 CCT4 CCT6B CDK7 CDK9 CDNF CEP164 CFAP36 CFAP410 CFLAR CLASP2 CLYBL CNIH3 CNPY1 COL25A1 COPG2 COX19 CPLANE1 CPNE4 CPPED1 CREB5 CRIPT CRYAB CSF1 CTDSPL2 CTNNBIP1 CYP2E1 CYP39A1 DCAF8 DDHD1 DNAAF9 DNAI7 DOCK10 DPCD DRD4 DYNC2H1 DYNLL1 ECT2L EFCAB6 EIF4ENIF1 ENOSF1 ENTPD7 EPCAM EPM2A EPX EXOSC2 EXT1 F3 FADS1 FAM161A FAM227B FANCM FAXDC2 FBXL16 FBXO32 FERMT3 FGFR2 FRAT2 FRS3 GAL3ST2 GCDH GEN1 GGA2 GLRB GNAZ GOLGA8M GPLD1 GPR135 GPR39 GSAP GSTCD HACL1 HHAT HIP1R HMGB1 HPCAL1 HSF2BP HSPA1L HSPA4L HSPD1 HSPE1-MOB4 HTATIP2 IBTK IFRD1 IFT122 IFT25 IL16 IL17RC IL3RA IMMP1L IMMT INO80 INSIG1 ITCH ITGA10 IZUMO4 JAKMIP3 JDP2 JMJD4 JMJD6 KANSL1L KCMF1 KCNJ2 KIF27 KLHL4 KLHL5 LANCL1 LEKR1 LGR5 LIMK1 LMLN LNX2 LPGAT1 LRP2 LRRC75B MAEL MAFG MAN1B1 MAP1LC3B2 MED14 MGA MKRN3 MMAB MOB1B MPHOSPH9 MT3 MTF2 MUSK MVD MYH15 MYO15B NAA40 NCKAP5L NEK8 NICOL1 NOMO2 NOS1 NPIPB12 NSRP1 NSUN3 NTAQ1 NTNG2 ODAD3 OR7C1 ORC2 OSTF1 P3H2 PAN3 PAQR6 PARP6 PCDHB3 PCDHB9 PCDHGA1 PCTP PDCD6IP PDCL PDK4 PDS5A PIEZO2 PINLYP PLAGL1 PLEKHF2 PNPLA1 POLL POU2F1 PPP1R1B PPP1R2 PPP1R21 PRIMPOL PRMT7 PRRX1 PTK7 PTPDC1 PTPRE RAB23 RAD9B RAMP1 RBSN RCBTB1 RECK RECQL4 REV1 RGMA RNF115 RPL18A RPL38 RPRD1B RTN1 SAXO1 SCML1 SCN11A SCPEP1 SEMA3B SEPTIN4 SERPINE3 SESN3 SETDB1 SH3KBP1 SIK3 SIRT5 SLC24A1 SLC25A36 SLC2A9 SLC71A2 SLC7A1 SLC7A5 SLC9A8 SLCO1C1 SLF2 SMG9 SMIM10L2B SMIM14 SMIM30 SMURF2 SOD1 SOS1 SP140 SREBF1 SREBF2 SSPN STARD9 STX1A SYNM TADA2A TAF1 THG1L THSD4 TIRAP TKT TMC2 TMEM41B TOX3 TPM1 TPT1 TRIM45 TRIM66 TRPC1 TRPC4AP TSPYL4 TTLL3 UBE2D3 UBL5 VKORC1L1 WARS2 WASHC1 WDHD1 YJEFN3 ZC2HC1A ZC3HC1 ZEB2 ZFYVE16 ZKSCAN1 ZNF136 ZNF214 ZNF248 ZNF280D ZNF430 ZNF44 ZNF497 ZNF516 ZNF621 ZNF714 ZNF823 ZRANB3

Column: 41467_2023_37437_MOESM16_ESM.xlsx-a_ADADvsCO_geneOverlaps-Astro_IN
Caption: patterns of shared dysregulated genes across cell types (Supplementary Fig. 5 and Supplementary Datasets **13**)  Supplementary Dataset 13
Genes (21): BAIAP2 CLTCL1 DNAJC27 DUS2 EFNB3 EIF5A FAM153A GRIA2 KIF1A LRIG1 METTL24 MZF1 PELP1 PMEPA1 RNMT SH2B1 SOX12 SPESP1 TTF1 TXNDC11 ZFP37

Column: 41467_2023_37437_MOESM16_ESM.xlsx-a_ADADvsCO_geneOverlaps-Astro_EN
Caption: patterns of shared dysregulated genes across cell types (Supplementary Fig. 5 and Supplementary Datasets **13**)  Supplementary Dataset 13
Genes (68): AGAP4 AGAP5 AGO1 ANKMY1 ARID3B ARIH2 ARRDC1 BBOF1 BCO1 C1orf54 CAPZA1 CBY1 CMC2 CRLS1 DCT DDN DDX55 DNAAF1 GABRR1 GALNT12 GK5 GON4L GOSR1 HABP4 HLA-DMA HSD17B14 IL10RB ISG20L2 KCTD20 LPXN LUC7L LURAP1 MT-ND2 MTA3 MYL5 NACAD NANS NFASC NUP85 OLFML2B PAMR1 POFUT2 PPIH RCC1L RCL1 RIPK1 RMP64 RNF38 RPS6KB1 SELENOW SENP2 SH3PXD2B SHISA6 SLC31A1 SMIM8 SMN1 SPMIP2 SPON2 TAMM41 TM7SF2 TMEM143 TNFRSF14 TYW1B UBAP2 UBE2G1 WBP1L ZNF449 ZNF563

Column: 41467_2023_37437_MOESM16_ESM.xlsx-a_ADADvsCO_geneOverlaps-Astro_Mic
Caption: patterns of shared dysregulated genes across cell types (Supplementary Fig. 5 and Supplementary Datasets **13**)  Supplementary Dataset 13
Genes (58): ACSS1 AP1B1 AR ARHGAP12 BTF3L4 CBR3 CLDN4 CLIC5 CNN3 COL27A1 CTNND1 DHODH DNAJB2 DOCK3 EBP EMID1 FAM13B FGF17 FLVCR1 GAS2 GRAPL GRB10 GRB2 HEATR5B HRH4 INF2 IQCJ-SCHIP1 LIPE MACROD1 MGME1 MT-ATP8 NCOA2 NEDD4L NUCKS1 PARVG PBRM1 PIGX PIPOX PLA2G15 PROCR PTPRG PUM1 RASL10A RSRP1 SAMD4A SLC2A5 SLC51A SLC6A16 SMAD1 STARD13 TANGO2 TOP6BL TRAFD1 UNC13B USP39 WDFY2 ZCWPW1 ZNF684

Column: 41467_2023_37437_MOESM16_ESM.xlsx-a_ADADvsCO_geneOverlaps-OPC
Caption: patterns of shared dysregulated genes across cell types (Supplementary Fig. 5 and Supplementary Datasets **13**)  Supplementary Dataset 13
Genes (421): ABCA3 ABT1 ACAD9 ACAN ACMSD ACOT11 ACSBG2 ACTR1B AGBL5 AGFG1 AIMP2 AIRIM ALG3 ALOX12 ANGPT2 ANKRD13D ANKRD35 ANKS1A APEX1 APOBEC2 ARF5 ARHGEF40 ARID1B ARID2 ARL10 ARL16 ARL17B ARL4D ARMCX6 ASAH2B ASB14 ASB6 ASIC2 ATF7IP ATP5PB ATP6V0A2 ATP6V1G1 ATP8B2 ATRN B3GALT5 B4GALT3 B4GALT7 B9D1 BCCIP BCL7B BEX3 BRAT1 C11orf58 C17orf75 CABLES1 CACNB3 CACNG8 CAMTA1 CASP6 CC2D1A CCDC157 CCNH CDR2 CFAP100 CFAP52 CHAC2 CHCHD2 CHLSN CHRD CIMIP5 CKMT2 CLP1 CNBD1 CNGB3 COG1 COL11A2 COL4A3 COPS4 COXFA4 CPB2 CRAT CSNK2A1 CSPG5 CSRNP2 CST3 CXorf38 CYB561A3 CYP46A1 CYSTM1 DCAF16 DDO DELE1 DENND6B DGAT1 DGCR2 DHRS11 DMPK DNAJC11 DNAJC15 DNAJC17 DNPH1 DRC4 DRG1 EBNA1BP2 EDIL3 EHD4 EIF2B2 EIF3K EIF4EBP1 EIF5AL1 EMC3 ENTREP3 EXOC3 EXOG EXOSC1 F8A1 FADS3 FAF2 FAM216A FAM217A FBXO6 FKBP7 FLRT1 FN1 FNDC4 FRRS1L FUNDC1 GASK1B GFUS GLB1L2 GLRX5 GNB5 GOT1 GPR158 GPR161 GPR34 GPX4 GREB1 GTPBP2 GTPBP3 HAX1 HBB HEATR4 HEXIM2 HEY1 HMGN1 HMGN4 HTT IFT54 IGSF10 IGSF11 IL7 ILK INKA2 INTS12 ISCU ITM2C KANK1 KCNQ1 KDM2B KGD4 KIAA1671 KIF26B KIF3A KIF3B KRTCAP2 LAMTOR2 LAPTM4A LAS1L LINS1 LRRC57 LRRC75A LRRFIP1 LRTM1 LYG2 M6PR MAD2L1BP MAN2C1 MAP2K1 MAP4K5 MARCHF10 MATCAP1 MCAT MCFD2 METRN METTL17 MFHAS1 MFSD11 MIGA2 MKRN2OS MOGAT1 MOGS MON1B MORN1 MPDU1 MPV17L2 MRAP MRM1 MRPL33 MRPL54 MRPL57 MRPS18A MRPS21 MRPS7 MRTO4 MSH2 MSI1 MTCP1 MTERF3 MTRF1L MYH3 NAGPA NAT9 NCBP2 NDRG3 NDST4 NDUFAF1 NDUFB3 NDUFB5 NDUFB9 NDUFS6 NDUFV1 NECAB3 NECAP1 NENF NEU4 NKIRAS1 NME3 NME4 NOSTRIN NSUN4 NT5C3B NUBP1 NUDT22 NUP160 NXPE1 ODC1 ORC3 OSBPL10 OXSM P2RY14 PACSIN2 PARP14 PDC PDCD2 PDZD9 PFKFB4 PGAP6 PHACTR1 PHC1 PHF19 PI4K2B PIAS4 PIERCE2 PIGH PKP4 PLD2 PLEKHJ1 PLPP5 PM20D1 PMM1 POLE2 POLM PPARGC1B PPFIA1 PPRC1 PRELP PRKACB PRKAG1 PRPF4 PRPF40B PRR3 PRSS48 PSG9 PTPN18 PTRH1 PZP QKI RAB5IF RAP1GAP REL RHBDF1 RHPN2 RMND1 RNF14 RPA3 RPAIN RPGR RPS26 RPUSD4 RRAS2 RRP9 RUSF1 RWDD1 SAPCD2 SART3 SCAMP4 SCNM1 SDHB SEC24A SEC24C SELENOO SETD6 SHF SHFL SIN3B SLC15A4 SLC23A2 SLC25A44 SLC26A5 SLC35A2 SLC37A3 SLC37A4 SLC39A7 SLC3A1 SLC9A1 SLCO5A1 SLX4 SMIM3 SNF8 SNRNP200 SNRPC SNRPD1 SNX32 SNX8 SOX11 SPCS1 SPECC1 SPHKAP SPIN2B SPRTN SPSB2 SPSB4 SRA1 SRPX2 SRRT SRSF12 SSR2 ST6GALNAC4 STK35 STRADB STRIP1 STX19 SUGP2 SYCE1 SYT2 TAF1C TAF5L TBC1D7 TBL1XR1 TCF12 TCF24 TCF4 TCP11L1 TECPR1 TEKT1 THEM6 THSD1 TIMCC TIMM8B TLCD5 TMEM126A TMEM145 TMEM14A TMEM176A TMEM179B TMEM185A TMEM208 TMEM259 TMEM268 TMEM41A TMEM8B TOR1B TOR2A TP53I3 TPCN1 TSBP1 TSEN54 TSLIG3C TTI1 TTLL4 TTYH1 TUBGCP4 TXNRD3 UBE2O UBXN8 UGDH UPF3A UROD USHBP1 USP43 UTP6 VASH1 VPS18 VPS28 VPS29 VSNL1 VWC2L WDR12 WDR46 WIF1 WNT3 WSCD1 ZC2HC1C ZCCHC18 ZFP90 ZFYVE9 ZIK1 ZKSCAN3 ZNF256 ZNF26 ZNF276 ZNF282 ZNF30 ZNF428 ZNF513 ZNF530 ZNF552 ZNF578 ZNF584 ZNF598 ZNF699 ZNF786 ZNF789 ZPBP ZSWIM4
